Paper: PMC3626506
Source: Rummagene, which extracts columns of genes from supplementary tables. Genes are given as human symbols even where the study used another organism, and not in the table's order.

Column: 2047-217X-1-16-S2.xlsx-Table_S14-Unnamed_1
Caption: pig allows us to identify genes gained and lost during evolution (see Supplementary text 3.**2**)  Additional file 2 Supplementary tables  Click here for file
Genes (93): IGSF22, DNAJB7, CCDC78, UBE2E3, OR5T2, DCST2, ALLC, EMC4, NFATC4, FHAD1, OR51F2, SLC7A13, ALG13, SLC50A1, LRIT3, SPTBN5, JPT1, TKTL2, OR2D3, GPR32, CAV2, KRTAP15-1, EDEM3, PLEKHG7, P4HA3, OR1G1, OR52I2, UCP1, CPA6, CES2, TEX36, ROS1, MAP1LC3B2, TCF7, ST7, SENP2, OR11H1, SLC9B2, KCNK18, CCDC28A, OR4N5, PHYHD1, REDIC1, SLC22A14, DCAF16, RNASEK, PROX2, AGR3, ASIC1, PFN2, PPP1R1B, ZNF500, NT5DC4, VAMP7, CLDN16, CCDC33, TULP2, GANC, L3MBTL4, OTUD6B, NWD1, FIBP, TTN, DNAH11, FRRS1, OR6F1, OR1N1, NMBR, OR13C3, ADGRD2, OR6K2, EPS8L1, OR5A1, PPP1R3A, SAMD15, EEA1, BRD8, RAB34, C8orf48, HILPDA, MKNK2, DNMBP, SNRNP27, KRT34, OR1I1, KDM5D, CPA3, NCR3, DNAJB12, LAMTOR2, CREBZF, SRSF1, SEC14L4

Column: 2047-217X-1-16-S2.xlsx-Table_S14-Unnamed_2
Caption: pig allows us to identify genes gained and lost during evolution (see Supplementary text 3.**2**)  Additional file 2 Supplementary tables  Click here for file
Genes (94): OR1G1, PLEKHG7, OR5T2, KDM5D, CPA3, TTN, AGR3, CLDN16, ALLC, FHAD1, SENP2, DNMBP, NT5DC4, SLC22A14, EEA1, OTUD6B, CAV2, LRIT3, TCF7, OR2D3, OR6K2, OR1N1, EMC4, REDIC1, SAMD15, P4HA3, MKNK2, GANC, CCDC169-SOHLH2, EDEM3, DNAJB7, PPP1R1B, RNASEK, CES2, SRSF1, NWD1, NCR3, ST7, HILPDA, IGSF22, SLC9B2, PHYHD1, TULP2, ZNF500, PPP1R3A, CCDC78, SPTBN5, DNAJB12, NMBR, KRT34, VAMP7, DNAH11, UBE2E3, ROS1, OR52I2, TEX36, BRD8, FRRS1, CREBZF, JPT1, OVOL3, SLC50A1, NFATC4, TKTL2, KCNK18, OR51F2, EPS8L1, ALG13, FIBP, KRTAP15-1, OR4N5, CCDC33, ADGRD2, SNRNP27, GPR32, CCDC28A, OR5A1, OR1I1, ASIC1, SLC7A13, CPA6, OR6F1, OR11H1, C8orf48, DCST2, RAB34, L3MBTL4, UCP1, SEC14L4, LAMTOR2, PFN2, OR13C3, PROX2, DCAF16

Column: 2047-217X-1-16-S2.xlsx-Table_S15-Unnamed_1
Caption: pig allows us to identify genes gained and lost during evolution (see Supplementary text 3.**2**)  Additional file 2 Supplementary tables  Click here for file
Genes (16): GLIS2, LSM10, ARMC5, ENDOU, LYPD3, COG1, FECH, CHGB, TP53I13, NEIL3, STK16, APLF, LRRC63, SLC38A9, CDKN3, DNAI3

Column: 2047-217X-1-16-S2.xlsx-Table_S19-Unnamed_1
Caption: pig allows us to identify genes gained and lost during evolution (see Supplementary text 3.**2**)  Additional file 2 Supplementary tables  Click here for file
Genes (6): HSD3B2, REG1A, DHRS4L2, FOLR3, LDHAL6A, PROZ

Column: 2047-217X-1-16-S2.xlsx-Table_S20-Table_S20_wuzhishan_pig_angiocarpy_disease_related_genes
Caption: pig allows us to identify genes gained and lost during evolution (see Supplementary text 3.**2**)  Additional file 2 Supplementary tables  Click here for file
Genes (247): ADRA2B, CX3CR1, CST3, ADIPOQ, TIMP1, ABCA1, PROS1, IL18, CNDP1, HRG, TNFSF11, SOD1, ABCC1, AGTR2, APOM, NPY, SUMO4, PSMA5, CASP1, NFKB1, MGP, AMPD1, HMGCR, CD93, P2RY12, LIPC, BCL2, KLF5, TNFRSF1B, EDN1, MYB, PLAUR, ZNF627, F2, ICAM1, SHBG, SELL, TIMP2, IRS1, MPO, ROS1, ARID5B, CYP17A1, TXNIP, IL1A, AQP5, USF1, MEF2A, MMP1, IFNB1, IL12B, PPARD, F3, TIMP3, CPE, NOD1, SCAP, MTHFR, NFKBIL1, RAMP3, NECTIN2, NR4A2, APOA4, IFNG, LRP8, F2R, SORT1, PON2, HSF1, MMP3, ABCG8, ACAT2, ALOX5, CXCL16, ALOX5AP, PDE4D, NOD2, IL10, MMP9, PALLD, IRF5, THBS1, APOB, TNFRSF11B, NES, GSTA1, MBL2, ACTA2, AGTR1, SLC8A1, KCNQ1, RPA1, GCH1, CCL5, SELPLG, AKR1B1, APOA5, GJA4, INSIG2, EPHX1, ANGPTL4, CD14, MMP7, GHSR, ADM, CPB2, ADIPOR2, HMOX1, FGF2, ADAMTS13, SERPIND1, PON3, GCLC, UCP2, COMT, CCL11, LRP6, PLA2G10, VDR, CHI3L1, PLA2G7, F13A1, LMNA, CALCA, TNFAIP3, FGB, SULT1A1, NPPB, PLA2G2A, MMP8, XRCC1, FCGR2A, PCSK9, PTGER2, RAMP2, GALNT4, F12, VEGFA, MRTFA, CCR2, APOA2, CDKN2B, THBS2, ALPL, ELANE, LGALS2, ITGA2, SERPINB2, OAZ1, LPA, CYP7A1, WWOX, GSTT1, SLC6A4, LCAT, TLR4, FUT2, ARG1, GP6, HGF, UGT1A1, ADRB2, PPARA, MIF, CFH, CALCRL, HNRNPUL1, FABP4, ACE2, KLF2, AR, PPARGC1A, ADAMTS1, EPHX2, TNF, CETP, ARMS2, SLC2A9, MMP2, BDKRB2, CYP2J2, PLTP, ANXA2, HSPA2, LEP, LPL, ALOX15, TAS2R50, APOH, NOS2, BRINP3, NAMPT, KL, CCL2, CYP11B2, NOS1AP, SOD2, TFPI, KDR, CBS, FABP2, CCR5, GCLM, TNFRSF4, PCSK5, FGA, NR1H3, ECE1, RETN, ALDH2, PPARG, RPL7, FUT3, LCT, FGF4, ADAM17, IL1B, CACNA1C, SERPINE1, APOC3, INSIG1, VWF, SOD3, IL1RN, TGFB1, LDLR, GATA2, ABCB1, DDAH2, ADD1, SERPINC1, HLA-B, PTGS2, SFTPD, NOS3, GNB3, THBS4, NR3C1, MTRR, ARL15, CYBA, CASR, ABCC6, ADRB3, OR13G1, NPPA, NR1H4
